Paper: PMC9853455
Gene lists read by software from the paper's tables and supplementary files (Rummagene). Names were converted to human gene symbols, whatever the organism studied; row order is not kept.

Column: fphar-13-1098800.nxml--Target_gene
Caption: (DB04572, DB01005, DB01234, DB00541, DB00570, and DB00309) that may act on 17 key targets (**Table 2**)  Predicted drugs with interactions with 17 key targetsSPRY4RUNX2PTPRGPDGFRBOMDKDRJUNIL1AGZMBFLT1COL9A3CD4CCR7
Genes (13): IL1A, OMD, SPRY4, PTPRG, CCR7, CD4, JUN, RUNX2, GZMB, COL9A3, PDGFRB, FLT1, KDR
